Gene lists read by software from the paper's tables and supplementary files (Rummagene). Names were converted to human gene symbols, whatever the organism studied; row order is not kept.

Genes (13): CCL19 CCL22 CCL5 CXCR3 CCL4L2 CCL3 CXCL16 CCR5 CXCL11 CCL8 CXCL9 CCR10 CXCR6
Column: MCO2-7-e71173-s001.docx-2-

Paper: PMC13815661
